Paper: PMC11988423
Gene lists read by software from the paper's tables and supplementary files (Rummagene). Names were converted to human gene symbols, whatever the organism studied; row order is not kept.

Column: ijms-26-03113.nxml-Table_3-Gene
Genes (11): ADAM9, DDX39A, GGA3, HAX1, LIG3, MAPK10, MROH1, NECAP1, PDHB, POLG, TBC1D20

Column: ijms-26-03113.nxml-Table_4-Gene
Genes (16): APBA2, BCL2L13, CHRNA7, FBXL20, FBXW4, GTF2IRD1, HIP1, LAMB1, MAPK10, MROH1, MVK, NECAP1, POLG, POLR2J3, TYK2, ZC3H4
